Source: Rummagene, which extracts columns of genes from supplementary tables. Genes are given as human symbols even where the study used another organism, and not in the table's order.

Genes (1219): A2M, ABL1, ABL2, ACAN, ACE2, ACP1, ACP5, ACVR1B, ACVRL1, ACY1, ADAM12, ADAM9, ADAMTS1, ADAMTS13, ADAMTS15, ADAMTS4, ADAMTS5, ADCYAP1, ADGRE2, ADGRG5, ADIPOQ, ADM, ADSL, AFM, AFP, AGER, AGR2, AGRP, AGT, AHSG, AIF1, AIMP1, AIP, AK1, AKR1A1, AKR7A2, AKT2, ALB, ALCAM, ALDOA, AMH, AMIGO2, AMN, ANG, ANGPT1, ANGPT2, ANGPT4, ANGPTL3, ANGPTL4, ANK2, ANP32B, ANXA1, ANXA2, ANXA5, ANXA6, APCS, APOA1, APOB, APOD, APOE, APOL1, APOM, APP, AREG, ARG1, ARID3A, ARPP19, ARSA, ARSB, ARTN, ASAH2, ASGR1, ATP5F1B, ATP5PO, AURKA, AURKB, AZU1, B2M, BAD, BCAM, BCAN, BCAR3, BCL2, BCL2A1, BCL2L1, BCL2L2, BCL6, BDNF, BGLAP, BGN, BID, BIRC3, BIRC5, BIRC7, BMP1, BMP10, BMP6, BMP7, BMPER, BMPR1A, BMPR2, BMX, BOC, BPI, BRF1, BSG, BST1, BTC, BTK, C1QBP, C1R, C2, C3, C5, C6, C7, C9, CA1, CA10, CA13, CA2, CA3, CA4, CA6, CA7, CA9, CADM1, CADM3, CALR, CAMK1, CAMK1D, CAMK2A, CAMK2B, CAMK2D, CAMKK1, CAPG, CASP10, CASP2, CASP3, CAST, CAT, CBX5, CCDC80, CCL1, CCL11, CCL13, CCL14, CCL15, CCL16, CCL17, CCL18, CCL19, CCL2, CCL20, CCL21, CCL22, CCL23, CCL24, CCL25, CCL26, CCL27, CCL28, CCL3, CCL3L1, CCL4L1, CCL5, CCL7, CCL8, CCN2, CCN4, CCN6, CCNB1, CD109, CD163, CD177, CD200, CD200R1, CD207, CD209, CD22, CD226, CD244, CD27, CD274, CD300C, CD33, CD36, CD38, CD4, CD40LG, CD47, CD48, CD55, CD59, CD5L, CD63, CD70, CD80, CD83, CD84, CD86, CD93, CDC37, CDC42BPB, CDH1, CDH12, CDH15, CDH2, CDH3, CDH5, CDH6, CDKN1B, CDNF, CDON, CEBPB, CFB, CFC1, CFD, CFH, CFHR5, CFI, CFL1, CFP, CHEK1, CHEK2, CHGA, CHI3L1, CHIT1, CHKB, CHL1, CHRDL1, CHST15, CHST2, CHST6, CKAP2, CKB, CKM, CLC, CLEC11A, CLEC1B, CLEC4M, CLEC7A, CLIC1, CLU, CMA1, CMPK1, CNDP1, CNDP2, CNTF, CNTFR, CNTN1, CNTN2, CNTN4, CNTN5, COL18A1, COL23A1, COL8A1, COLEC11, COLEC12, COMMD7, COTL1, CPB2, CPE, CPNE1, CRELD1, CRIPTO, CRISP3, CRK, CRLF2, CRP, CRTAM, CRYZL1, CSF1, CSF1R, CSF2, CSF3, CSF3R, CSK, CSNK2A1, CSRP3, CST1, CST2, CST3, CST4, CST5, CST6, CST7, CTF1, CTLA4, CTSA, CTSB, CTSC, CTSD, CTSE, CTSF, CTSG, CTSH, CTSS, CTSV, CTSZ, CX3CL1, CXCL1, CXCL10, CXCL11, CXCL12, CXCL13, CXCL16, CXCL5, CXCL6, CXCL8, CXCL9, CYCS, CYP3A4, DAPK2, DBNL, DCN, DCTN2, DCTPP1, DDC, DDR1, DDR2, DDX19B, DHH, DIABLO, DKK1, DKK3, DKK4, DKKL1, DLL1, DLL4, DNAJB1, DNAJC19, DPP7, DPT, DSC2, DSC3, DSCAM, DSG1, DUSP3, DYNLL1, DYNLRB1, DYRK3, ECE1, ECM1, EDA, EDA2R, EDAR, EEF1B2, EFEMP1, EFNA2, EFNA3, EFNA4, EFNA5, EFNB1, EFNB2, EFNB3, EGF, EGFR, EHMT2, EIF4A3, EIF4EBP2, EIF4G2, EIF4H, EIF5, EIF5A, ELANE, ENG, ENO1, ENO2, ENPP7, ENTPD1, ENTPD3, ENTPD5, EPB41, EPHA1, EPHA10, EPHA2, EPHA3, EPHA5, EPHB2, EPHB4, EPHB6, EPO, EPOR, EPS15L1, ERAP1, ERBB2, ERBB3, ERBB4, EREG, ERP29, ESAM, ESD, ESM1, ESR1, ETHE1, F10, F11, F2, F3, F5, F7, F9, FABP1, FABP3, FABP5, FAM107A, FAM107B, FAM3B, FAM3D, FAP, FAS, FASLG, FCAR, FCER2, FCGR1A, FCGR2A, FCGR2B, FCGR3B, FCN1, FCN2, FCN3, FCRL3, FER, FETUB, FGF1, FGF10, FGF12, FGF16, FGF17, FGF18, FGF19, FGF2, FGF20, FGF23, FGF4, FGF5, FGF6, FGF7, FGF8, FGF9, FGFR1, FGFR2, FGFR3, FGFR4, FGG, FGR, FLRT1, FLRT2, FLRT3, FLT3, FLT3LG, FLT4, FN1, FOLH1, FRZB, FST, FSTL1, FSTL3, FTCD, FUT3, FUT5, FYN, GAPDH, GAS1, GCG, GCKR, GDF11, GDF15, GDF2, GDF5, GDF9, GDI2, GDNF, GFAP, GFRA1, GFRA2, GFRA3, GH1, GHR, GHRL, GNLY, GNS, GOT1, GP1BA, GP6, GPC2, GPC3, GPC5, GPC6, GPD1, GPI, GPNMB, GPT, GRAP2, GRB2, GREM1, GRK2, GRN, GRP, GSN, GSTA3, GSTP1, GZMA, GZMB, GZMH, H1-2, H2AC25, H2AZ1, H2BC21, H3C1, HAAO, HAMP, HAPLN1, HAT1, HAVCR2, HBEGF, HCK, HDAC8, HDGFL2, HEMK2, HGF, HGFAC, HHLA2, HIBADH, HIF1A, HINT1, HIPK3, HJV, HK1, HK2, HMGB1, HMGCR, HMGN1, HMOX2, HNRNPA2B1, HNRNPAB, HNRNPK, HP, HPGD, HPX, HRG, HS6ST1, HSD17B1, HSD17B10, HSP90AB1, HSPA1A, HSPA8, HSPB1, HSPD1, HTRA2, IBSP, ICAM1, ICAM2, ICAM3, ICAM5, ICOS, ICOSLG, IDE, IDS, IDUA, IFNA10, IFNA2, IFNA7, IFNAR1, IFNB1, IFNG, IFNGR1, IFNGR2, IFNL1, IFNL2, IGF1, IGF1R, IGF2R, IGFBP1, IGFBP2, IGFBP3, IGFBP4, IGFBP5, IGFBP6, IGFBP7, IL10, IL10RA, IL10RB, IL11, IL12RB1, IL12RB2, IL13, IL13RA1, IL15RA, IL16, IL17A, IL17B, IL17D, IL17F, IL17RA, IL17RB, IL17RC, IL17RD, IL18BP, IL18R1, IL18RAP, IL19, IL1A, IL1B, IL1R1, IL1R2, IL1RAP, IL1RAPL2, IL1RN, IL2, IL20, IL20RA, IL22, IL22RA1, IL22RA2, IL23R, IL24, IL25, IL27RA, IL2RA, IL2RG, IL3, IL33R, IL34, IL36A, IL36B, IL36R, IL37, IL3RA, IL4, IL4R, IL5, IL5RA, IL6, IL6R, IL6ST, IL7, IL7R, IL9, IMPDH1, IMPDH2, ING1, INHBA, INS, INSR, IRF1, ISG15, ISLR2, ITIH4, JAG1, JAG2, JAK2, JAM2, JAM3, JAML, JUN, KAT6A, KDR, KEAP1, KIF23, KIR2DL4, KIR3DL2, KIR3DS1, KIRREL3, KIT, KLK11, KLK12, KLK13, KLK14, KLK3, KLK4, KLK5, KLK6, KLK7, KLK8, KLKB1, KLRF1, KLRK1, KNG1, KPNA2, KPNB1, KRAS, KREMEN2, KRT18, KYNU, L1CAM, LAG3, LAYN, LBP, LCK, LCMT1, LCN2, LCORL, LDHB, LDLR, LEP, LEPR, LGALS2, LGALS3, LGALS3BP, LGALS4, LGALS7, LGALS8, LGALS9, LGMN, LIFR, LILRB1, LILRB2, LIN7B, LMAN2, LMNB1, LPO, LRIG3, LRP1, LRP1B, LRP8, LRPAP1, LRRK2, LRRTM1, LRRTM3, LSAMP, LTA, LTA4H, LTBP4, LTBR, LTF, LUM, LY86, LY9, LYN, LYPD3, LYVE1, LYZ, MAP2K1, MAP2K2, MAP2K3, MAP2K4, MAPK1, MAPK11, MAPK12, MAPK13, MAPK14, MAPK3, MAPK8, MAPK9, MAPKAPK2, MAPKAPK3, MAPKAPK5, MAPT, MASP1, MATK, MATN2, MATN3, MB, MBD4, MBL2, MCL1, MDH1, MDK, MDM2, MED1, MEPE, MET, METAP1, METAP2, MFGE8, MFRP, MIA, MICA, MICB, MIF, MMEL1, MMP1, MMP10, MMP12, MMP13, MMP14, MMP16, MMP17, MMP2, MMP3, MMP7, MMP8, MMP9, MPL, MPO, MRC1, MRC2, MSLN, MSN, MSR1, MST1, MST1R, MSTN, MUC1, MYBPC1, MYC, NAAA, NACA, NAGK, NAMPT, NANOG, NAPA, NBL1, NCAM1, NCK1, NCR1, NCR2, NCR3, NEGR1, NGF, NID1, NID2, NLGN4X, NME1, NME2, NMT1, NOG, NOTCH1, NOTCH2, NOTCH3, NPPA, NPPB, NR1D1, NR3C1, NRCAM, NRG1, NRG4, NRP1, NRXN1, NRXN3, NSFL1C, NTF3, NTF4, NTN1, NTN4, NTRK1, NTRK2, NTRK3, NUDCD3, NXPH1, OAS1, OCIAD1, OLFM4, OLR1, OMD, OPCML, OSM, P4HB, PA2G4, PAFAH1B2, PAK3, PAK5, PAK6, PAPPA, PARK7, PCNA, PCSK7, PCSK9, PDCD1LG2, PDE11A, PDE1A, PDE2A, PDE3A, PDE4D, PDE5A, PDE7A, PDE9A, PDGFA, PDGFB, PDGFC, PDGFRA, PDGFRB, PDIA3, PDK1, PDPK1, PDXK, PDXP, PEBP1, PECAM1, PES1, PEX5, PF4, PFDN5, PGAM1, PGD, PGF, PGK1, PGLYRP1, PGM1, PI3, PIANP, PIAS4, PIGR, PIK3CG, PIM1, PKM, PLA2G10, PLA2G1B, PLA2G2A, PLA2G2E, PLA2G5, PLA2G7, PLAT, PLAU, PLAUR, PLCG1, PLG, PLK1, PLXNB2, PLXNC1, POMC, PON1, POR, POSTN, PPA1, PPBP, PPIA, PPIB, PPID, PPIE, PPIF, PPP3R1, PPY, PRDX1, PRDX5, PRDX6, PRKACA, PRKCA, PRKCB, PRKCD, PRKCG, PRKCI, PRKCQ, PRKCZ, PRL, PRLR, PROC, PROK1, PROS1, PRSS1, PRSS2, PRSS22, PRSS27, PRSS3, PRTN3, PSMA1, PSMA2, PSMA6, PSMD7, PSME1, PSME3, PSPN, PTEN, PTGS2, PTH, PTHLH, PTK2, PTK6, PTN, PTPN1, PTPN11, PTPN2, PTPN6, PYY, RAC1, RAC3, RAD51, RAN, RARRES2, RASA1, RB1, RBM39, RBP4, REG1A, REG4, RELT, REN, RET, RETN, RGMA, RGMB, RNASEH1, RNF43, ROBO2, ROBO3, ROR1, RPS27A, RPS3, RPS3A, RPS6KA3, RPS6KA5, RPS7, RPSA, RSPO2, RSPO3, RSPO4, RTN4R, RXFP1, S100A12, S100A4, S100A6, S100A7, S100A9, SAA1, SBDS, SCARB2, SCARF1, SCARF2, SCGB2A1, SCT, SECTM1, SELE, SELL, SELP, SEMA3A, SEMA3E, SEMA5A, SEMA6A, SEMA6B, SERPINA1, SERPINA10, SERPINA3, SERPINA4, SERPINA5, SERPINA6, SERPINA7, SERPINC1, SERPIND1, SERPINE1, SERPINE2, SERPINF1, SERPINF2, SERPING1, SET, SEZ6L2, SFN, SFRP1, SFTPD, SGTA, SH2D1A, SHBG, SHC1, SHH, SIGLEC1, SIGLEC14, SIGLEC6, SIGLEC7, SIGLEC9, SIRPA, SIRT2, SKP1, SLAMF6, SLAMF7, SLC25A18, SLITRK1, SLITRK5, SLPI, SMAD2, SMAD3, SMOC1, SMPDL3A, SNAP25, SNCA, SNRPF, SNX4, SOD1, SOD2, SOD3, SORCS2, SOST, SPARC, SPARCL1, SPHK1, SPHK2, SPINT1, SPINT2, SPOCK1, SPOCK2, SPON1, SPP1, SPTAN1, SRC, SSRP1, SST, STAB2, STAT1, STAT3, STAT6, STC1, STIP1, STK16, STK17B, STUB1, STX1A, SUMO3, SYNCRIP, TACSTD2, TAGLN2, TBK1, TBP, TEC, TEK, TF, TFF1, TFF2, TFF3, TFPI, TG, TGFB1, TGFB2, TGFB3, TGFBI, TGFBR2, TGFBR3, TGM3, THBS1, THBS2, THBS4, THPO, TIE1, TIMP1, TIMP2, TIMP3, TK1, TKT, TLR2, TLR4, TMPRSS15, TNC, TNF, TNFAIP6, TNFRSF10A, TNFRSF10B, TNFRSF10D, TNFRSF11A, TNFRSF11B, TNFRSF12A, TNFRSF13B, TNFRSF13C, TNFRSF14, TNFRSF17, TNFRSF18, TNFRSF19, TNFRSF1A, TNFRSF1B, TNFRSF21, TNFRSF4, TNFRSF6B, TNFRSF8, TNFRSF9, TNFSF11, TNFSF12, TNFSF13B, TNFSF14, TNFSF15, TNFSF18, TNFSF4, TNFSF8, TNFSF9, TNNI2, TNNI3, TNNT2, TOP1, TP53, TPI1, TPM1, TPM2, TPM4, TPO, TPSB2, TPSG1, TPT1, TSLP, TXNDC12, TYK2, TYMS, TYRO3, UBB, UBC, UBE2G2, UBE2I, UBE2L3, UBE2N, UCHL1, UFC1, UFM1, ULBP1, ULBP2, ULBP3, UNC5C, UNC5D, USP25, VAV1, VCAM1, VEGFA, VEGFC, VEGFD, VIP, VSIR, VTA1, VTN, VWF, WFIKKN1, WFIKKN2, WIF1, WNK3, WNT7A, XCL1, XPNPEP1, XRCC6, YES1, YWHAB, YWHAE, YWHAQ, YWHAZ, ZAP70, ZNRF3
Column: jci-133-153837-s038.xlsx-New_Supp_2-Unnamed_1
Caption: Supplemental data set 4

Genes (41): AK1, AKT2, ALDOA, ANP32B, APOM, CA3, CAMK2A, CAMK2B, CAMK2D, CD55, CDH5, CKM, CSRP3, EGFR, EIF4H, ESD, GPI, GPT, HSP90AB1, HSPB1, LDHB, MAPK12, MAPK14, MAPK8, MAPT, MB, MDH1, METAP2, MYBPC1, NTRK2, PEBP1, PLG, SBDS, SOD2, SOST, TKT, TNNI2, TNNI3, TPI1, TPT1, UCHL1
Column: jci-133-153837-s040.xlsx-Supp_Data_4-Unnamed_1
Caption: Supplemental data set 6

Genes (532): A2M, ABL1, ACAN, ACVR1B, ACVRL1, ACY1, ADAMTS15, ADAMTS5, ADCYAP1, ADGRE2, ADIPOQ, ADM, ADSL, AFM, AFP, AGR2, AIMP1, AIP, AK1, AKR1A1, AKR7A2, AKT2, ALB, ALCAM, ALDOA, AMH, AMIGO2, AMN, ANGPT2, ANP32B, ANXA5, ANXA6, APOB, APOD, APOE, APOL1, APOM, ARSB, ARTN, ASAH2, ASGR1, ATP5F1B, ATP5PO, BCAM, BCAN, BCAR3, BCL2, BCL2A1, BCL2L1, BDNF, BGLAP, BID, BIRC5, BMP1, BMP10, BMP6, BMPER, BPI, BRF1, BSG, BTC, C1QBP, C5, C6, C7, CA3, CA4, CA7, CA9, CADM1, CADM3, CAMK1, CAMK1D, CAMK2A, CAMK2B, CAMK2D, CASP2, CASP3, CAST, CAT, CBX5, CCDC80, CCL1, CCL13, CCL23, CCL3, CCL8, CCN2, CCN4, CCN6, CCNB1, CD109, CD177, CD200, CD207, CD22, CD36, CD4, CD48, CD55, CD59, CD63, CD80, CD86, CD93, CDH12, CDH5, CDKN1B, CEBPB, CFB, CFD, CHEK2, CHGA, CHIT1, CHKB, CHL1, CHST15, CKM, CLC, CLEC11A, CLU, CMA1, CMPK1, CNDP1, CNTF, CNTFR, CNTN1, CNTN2, CNTN5, COL8A1, COLEC11, COLEC12, CPE, CRTAM, CSF1, CSF2, CSRP3, CTF1, CTLA4, CTSE, CTSG, CTSH, CTSZ, CX3CL1, CXCL1, CXCL10, CXCL5, CXCL8, CXCL9, CYCS, DCTPP1, DDX19B, DKK1, DKK3, DKK4, DKKL1, DLL4, DSCAM, DSG1, DUSP3, DYNLRB1, ECE1, ECM1, EDA, EDA2R, EFEMP1, EFNA2, EFNA3, EFNA5, EFNB3, EGF, EGFR, EHMT2, EIF4A3, EIF4EBP2, EIF4G2, EIF4H, ELANE, ENO2, ENTPD1, EPHA1, EPHA5, EPHB6, EPOR, ERBB3, ESAM, ESD, ESM1, ESR1, F10, F2, F9, FABP5, FAS, FCER2, FCGR1A, FCGR2B, FCGR3B, FCN2, FCRL3, FGF12, FGF5, FGF8, FGF9, FGFR1, FGFR4, FLRT1, FLRT2, FLT3, FLT3LG, FN1, FOLH1, FST, FUT3, GAPDH, GAS1, GDF15, GDF5, GDI2, GDNF, GFAP, GFRA2, GHR, GHRL, GP6, GPC2, GPI, GPT, GRB2, GREM1, GRP, GSN, GSTA3, H1-2, H3C1, HAMP, HAPLN1, HAVCR2, HCK, HDAC8, HDGFL2, HGF, HHLA2, HIBADH, HINT1, HIPK3, HK2, HMGCR, HNRNPA2B1, HNRNPAB, HNRNPK, HS6ST1, HSD17B1, HSP90AB1, HSPA1A, HSPA8, HSPB1, IBSP, ICAM5, ICOS, IDE, IFNA10, IFNB1, IFNL2, IGF1R, IGF2R, IGFBP3, IGFBP6, IGFBP7, IL10RB, IL11, IL12RB2, IL13, IL15RA, IL17A, IL17F, IL17RC, IL17RD, IL18BP, IL18RAP, IL19, IL1A, IL1R2, IL20, IL20RA, IL22RA2, IL24, IL36B, IL36R, IL37, IL4, IL4R, IL6, IL6ST, IMPDH2, INS, ISLR2, JAG1, JAM2, JAM3, JUN, KIR3DL2, KIR3DS1, KIRREL3, KLK12, KLK14, KLK4, KLK6, KLK8, KLRF1, KPNA2, KREMEN2, KYNU, LAG3, LDHB, LDLR, LGALS3, LGALS3BP, LGALS4, LGALS7, LGALS8, LGALS9, LILRB1, LMNB1, LRP1B, LRPAP1, LRRK2, LRRTM3, LSAMP, LTBR, LY9, MAP2K1, MAPK12, MAPK14, MAPK3, MAPK8, MAPK9, MAPKAPK2, MAPKAPK3, MAPT, MATK, MATN2, MATN3, MB, MCL1, MDH1, MEPE, METAP2, MIA, MICA, MICB, MMP1, MMP10, MMP13, MMP2, MMP3, MMP7, MRC2, MSN, MSR1, MST1, MST1R, MSTN, MYBPC1, MYC, NACA, NCR3, NME1, NMT1, NOTCH2, NOTCH3, NPPA, NPPB, NR1D1, NR3C1, NRCAM, NRP1, NRXN1, NSFL1C, NTRK1, NTRK2, NTRK3, NXPH1, OCIAD1, OPCML, OSM, PAK3, PAK5, PARK7, PCNA, PDE11A, PDE1A, PDE2A, PDGFRA, PEBP1, PF4, PGAM1, PGF, PGLYRP1, PGM1, PIANP, PIK3CG, PIM1, PLA2G10, PLA2G1B, PLA2G7, PLCG1, PLG, POMC, POSTN, PPA1, PPBP, PPIB, PPIE, PPP3R1, PRDX1, PRDX6, PRKACA, PRKCG, PRL, PRLR, PROC, PRTN3, PSMA6, PSMD7, PSME3, PSPN, PTEN, PTHLH, PTN, PTPN1, PTPN11, RAD51, RASA1, RB1, RBM39, RBP4, REN, RET, ROBO2, ROR1, RPS7, RXFP1, S100A12, S100A4, SAA1, SBDS, SCARB2, SCT, SECTM1, SELL, SEMA3E, SEMA5A, SEMA6B, SERPINA1, SERPINA5, SERPINA7, SERPIND1, SERPINF2, SFN, SH2D1A, SIGLEC14, SIGLEC6, SIGLEC7, SLITRK5, SMAD3, SMOC1, SNAP25, SNCA, SNRPF, SNX4, SOD2, SOD3, SOST, SPARC, SST, STAT1, STK16, STK17B, SUMO3, SYNCRIP, TACSTD2, TAGLN2, TBK1, TBP, TEK, TFF2, TFPI, TGFB2, TGFBI, TGFBR2, TKT, TMPRSS15, TNFAIP6, TNFRSF10B, TNFRSF13B, TNFRSF13C, TNFRSF19, TNFRSF1A, TNFRSF1B, TNFRSF4, TNFSF11, TNFSF18, TNNI2, TNNI3, TNNT2, TPI1, TPM1, TPM2, TPO, TPT1, TSLP, UBC, UBE2G2, UCHL1, UFM1, ULBP1, ULBP2, ULBP3, UNC5C, USP25, VAV1, VCAM1, VEGFC, VTN, WFIKKN1, WIF1, WNK3, YES1, YWHAB, ZAP70, ZNRF3
Column: jci-133-153837-s039.xlsx-Supp_Data_3-Unnamed_1
Caption: Supplemental data set 5

Genes (81): ACVR1B, AKT1, AKT2, ALK, AURKA, AURKB, AXL, BMPR2, BRAF, BTK, CDK16, CDK2, CDK3, CDK7, CDK9, CHEK1, CHUK, COQ8A, CSF1R, CSNK1D, CSNK1G2, DCLK1, DYRK1B, EGFR, EPHA2, ERBB2, ERBB4, FGFR2, FGFR3, FLT3, GSK3B, IGF1R, IKBKB, INSR, KDR, KIT, MAP2K1, MAP2K2, MAP3K4, MAP3K9, MAPK10, MAPK3, MAPK8, MAPK9, MAPKAPK2, MARK3, MET, MKNK1, MKNK2, NTRK1, NUAK2, PAK1, PAK2, PAK4, PDGFRA, PDGFRB, PDPK1, PIK3C2B, PIK3CA, PIK3CG, PIM1, PIM2, PIM3, PLK1, PLK3, PLK4, PRKCE, PTK2, RAF1, RET, RIOK2, ROCK2, SRC, SRPK3, STK11, STK32C, TEK, TGFBR1, TSSK1B, ULK2, ZAP70
Column: jci-133-153837-s035.xlsx-KINOMEscan_Profiling-Gene_Name
Caption: Supplemental data set 1

Genes (35): ADORA2A, ADRA1A, ADRA2A, ADRB1, ADRB2, AR, AVPR1A, CCKAR, CHRM1, CHRM2, CHRM3, CNR1, CNR2, DRD1, EDNRA, HRH1, HRH2, HTR1A, HTR1B, HTR2A, HTR2B, HTR3A, INSR, KDR, LCK, MAOA, MT-CO1, MT-CO2, OPRD1, OPRK1, OPRM1, PDE3A, ROCK1, SLC6A3, SLC6A4
Column: jci-133-153837-s035.xlsx-Eurofins-Gene
Caption: Supplemental data set 1

Paper: PMC10178848
